Gene lists read by software from the paper's tables and supplementary files (Rummagene). Names were converted to human gene symbols, whatever the organism studied; row order is not kept.

Genes (33): ADAMTS15, AQP5, CCDC190, CIITA, CLDN2, CMKLR1, CYP24A1, DENND2A, DMBT1, E2F2, E2F8, EDN2, FAM111B, HLA-DRA, ID1, IGFBP4, LFNG, LGALS12, LYPD6B, MAP2K6, NEURL1B, NOX5, NTF3, PDE7B, PRSS1, RAB37, SAA1, SLCO4A1, SPINK4, TFF1, TNS4, VSTM1, WT1
Column: NIHMS1821833-supplement-Supplementary_Material.pdf-0-Unnamed_0
Caption: values < 0.05. Differentially expressed genes in MDA-231 and MCF7 cells are listed in **Supplementary Tables S1**

Genes (39): ABCA1, ABCG1, ADGRF1, BCAM, CA12, CCNE2, CDCA7, CLIC5, COL6A3, FLG, FPR1, GINS2, HELLS, HLA-DRB5, INHBB, KRT86, MGAT5B, NGFR, OLFML2A, PAQR8, PDE1C, PDE8B, PLAAT4, PPL, RIBC2, RRM2, S100A2, SCARA3, SERTAD4, SORBS2, SORL1, SPC24, TNFRSF11B, TNFSF10, TNFSF18, TOGARAM2, TYMS, WDR76, ZNF488
Column: NIHMS1821833-supplement-Supplementary_Material.pdf-1-THBS1
Caption: values < 0.05. Differentially expressed genes in MDA-231 and MCF7 cells are listed in **Supplementary Tables S1**

Genes (38): ACOX2, ANGPTL2, APLN, AQP3, CAVIN2, CDT1, CHAF1B, CLSPN, COL4A1, DHRS2, DNA2, DSCC1, ELFN2, ESCO2, EXO1, HAS2, HLA-DRB1, IL11, LAMB1, LAPTM5, MUSK, MYBL2, NRK, OTULINL, PBX1, PCYOX1L, PDGFRB, PLXNA1, POLE2, PTN, RHOJ, RIMS2, SCNN1A, SLC1A7, SORCS2, TCF19, TP73, UHRF1
Column: NIHMS1821833-supplement-Supplementary_Material.pdf-2-ANK1
Caption: values < 0.05. Differentially expressed genes in MDA-231 and MCF7 cells are listed in **Supplementary Tables S1**

Genes (38): ASF1B, ATAD2, BMP4, BRIP1, C21orf58, CDK1, CFP, COL17A1, COL4A2, CRISPLD2, E2F1, FAABTP, FAM111A, FGF1, HLA-DPA1, ID3, KRT81, LIG1, LMNB1, MARCKSL1, MCM10, MMP24, MNS1, NANOS1, NUSAP1, ORC1, PAPPA, PCLAF, POLA2, PRIM1, S100A4, S100A5, SPC25, STMN3, TIMP3, TMEM163, TOP2A, VIPR1
Column: NIHMS1821833-supplement-Supplementary_Material.pdf-3-RAD54L
Caption: values < 0.05. Differentially expressed genes in MDA-231 and MCF7 cells are listed in **Supplementary Tables S1**

Genes (36): APLP1, ATAD5, CAV1, CBX5, CCBE1, CDKN2C, COL8A1, DTL, EFEMP1, FANCA, HLA-DPB1, KLHL4, LAMA5, MAMDC2, MCM4, MCM6, MORC4, MXD3, PAQR4, PCDH7, PCSK9, PKMYT1, PLB1, POGLUT3, POLE, PRSS22, PTGS1, RAD51AP1, RTP4, S100A3, SERPINB9, SLC38A4, SLFN13, TICRR, TSPAN9, ZNF367
Column: NIHMS1821833-supplement-Supplementary_Material.pdf-4-ARHGAP33
Caption: values < 0.05. Differentially expressed genes in MDA-231 and MCF7 cells are listed in **Supplementary Tables S1**

Genes (35): ADGRF5, APOBEC3B, ARHGDIB, ASIC1, CARD10, CCL2, CCN2, CDC45, CENPU, COL13A1, CTDSPL, DGAT2, DHFR, DNAJC22, F3, GINS4, GPC1, HLA-DMB, HPSE, IGFBP7, ITGA10, KIF15, KIF18B, LOXL1, MBNL3, MCM2, MCM3, NCAPH, NRGN, PRAG1, RFC3, SIGIRR, SPACA6, TK1, ZWINT
Column: NIHMS1821833-supplement-Supplementary_Material.pdf-5-NEIL3
Caption: values < 0.05. Differentially expressed genes in MDA-231 and MCF7 cells are listed in **Supplementary Tables S1**

Genes (38): ADRA1B, ARTN, ASB9, BARD1, CCNF, CDCA5, CENPM, CLEC3B, CLIC3, CPA4, CRISPLD1, FANCB, FANCD2, FANCG, GAS6, GINS1, GRIK4, ILDR2, IZUMO4, LRP5, MAMLD1, MND1, NES, OSR1, PASK, REEP1, SACK1D, SCUBE3, SDC2, SH3TC2, SKP2, SLC1A3, TEDC2, TNFRSF21, TRIP13, TUBB3, UBE2C, UNG
Column: NIHMS1821833-supplement-Supplementary_Material.pdf-6-GBP1
Caption: values < 0.05. Differentially expressed genes in MDA-231 and MCF7 cells are listed in **Supplementary Tables S1**

Genes (39): ACACB, AFAP1L2, ALPP, ANLN, CDCA3, CHAF1A, DAAM2, DONSON, ENPP1, FANCI, FEN1, FZD1, GALNT10, HMGB2, ITGB4, KIF11, MCM5, MKI67, PBK, PCNA, PIF1, POLA1, PRTFDC1, PSMC3IP, PTGER4, RFC4, RRM1, SLC25A10, SLC2A12, SLC2A4RG, TFF3, TGM2, TGOLN2, TIPE1, TMPO, TONSL, TP53I11, VAMP1, ZGRF1
Column: NIHMS1821833-supplement-Supplementary_Material.pdf-7-CENPI
Caption: values < 0.05. Differentially expressed genes in MDA-231 and MCF7 cells are listed in **Supplementary Tables S1**

Genes (39): ADCY3, ADGRB2, ADORA2A, BLM, CAMK4, CDC7, CDK2, CGNL1, CIP2A, COL4A5, CPED1, CTSC, DPYSL2, ENDOD1, ERCC6L, GMFG, HAUS8, ICAM4, KIFC1, KRT7, LOXL4, LPCAT3, MNMIP1, NCAPG, NDC80, NMU, NR2F1, P3H2, PLAU, PTK7, PTPRJ, PTX3, RARRES2, RECQL4, RFC2, SMAD6, SPRY1, TMEM165, UBE2T
Column: NIHMS1821833-supplement-Supplementary_Material.pdf-8-CCNA2
Caption: values < 0.05. Differentially expressed genes in MDA-231 and MCF7 cells are listed in **Supplementary Tables S1**

Genes (37): CDC25A, CDCA2, CENPK, CFH, CHST7, CTSV, DOCK2, EME1, GPR137C, H4C3, HES1, HMGB3, HSPG2, KIF20A, KISS1, MMS22L, MPP4, NCAPD3, NPTXR, PDLIM2, PER3, PLK4, PRC1, PYROXD2, RAMP1, RBL1, RCSD1, RRM2, RTKN2, SPDEF, SUSD2, SUSD3, TGFBI, TMEM229B, TSPAN15, TUBA1B, ZNF385B
Column: NIHMS1821833-supplement-Supplementary_Material.pdf-9-LPAR1
Caption: values < 0.05. Differentially expressed genes in MDA-231 and MCF7 cells are listed in **Supplementary Tables S1**

Genes (38): ACTG1, ASPM, ASRGL1, C4orf46, CELSR2, COL12A1, CYTH4, DEPDC1B, DYNC2I2, ECE1, FBXO5, FKBP5, GPR153, HASPIN, HAUS5, HJURP, KNL1, KNTC1, LGR4, MASTL, MYBL1, NCAPD2, NCAPG2, NNMT, NUF2, NUP210, PDGFRL, POLD1, PRKCG, PXMP2, ROR1, RUMY4, TENT5C, TMEM150C, TMT1A, TRERF1, VRK1, XRCC2
Column: NIHMS1821833-supplement-Supplementary_Material.pdf-10-CD59
Caption: values < 0.05. Differentially expressed genes in MDA-231 and MCF7 cells are listed in **Supplementary Tables S1**

Genes (38): AKAP12, APMAP, ARHGEF26, ASAP3, BMPER, BRI3BP, CDC25C, CHRNA5, CIT, COL18A1, COX7B2, DLGAP5, ESPL1, HEG1, HLTF, HTRA1, INCENP, KIF22, KIF23, L1CAM, LMNB2, LTBP2, LYPD6, MB, MRC2, MTCL1, NDP, PLSCR4, PNPLA3, RAB17, SHCBP1, SIX2, SMC4, TMSB15B, TNS2, UBR7, VWA1, XRCC3
Column: NIHMS1821833-supplement-Supplementary_Material.pdf-11-WNT7B
Caption: values < 0.05. Differentially expressed genes in MDA-231 and MCF7 cells are listed in **Supplementary Tables S1**

Genes (35): ADAM19, ANOS1, AURKB, BRCA2, CCND1, CFD, CTNNAL1, DSN1, ENC1, EPHB3, FBN1, FBXO43, GAS2L1, GMNN, GPR68, H2AX, ICAM5, KANK2, LEF1, LRIG1, LRRCC1, MAD2L1, MATN2, MPP2, PABPC4L, PLEKHG4, RAD51, RAD54B, RGS7, SECTM1, SEMA3D, SOCS3, SPIN4, SYNE2, TTK
Column: NIHMS1821833-supplement-Supplementary_Material.pdf-12-CCDC15
Caption: values < 0.05. Differentially expressed genes in MDA-231 and MCF7 cells are listed in **Supplementary Tables S1**

Genes (40): ADIRF, BUB1B, CD274, CDCA8, COL5A1, DNMBP, ECT2, FAM20C, FANCL, FBP1, FITM2, FOLR1, GFAP, GGCX, GTSE1, H2AC20, HIRIP3, HMGN2, ITGBL1, KIF2C, LIMCH1, MELK, MEST, MSH2, MYH10, NDC1, NREP, PKN3, PLCE1, POLQ, PRSS23, RACGAP1, RNASEH2A, S100A6, SHMT1, SMC2, TREX1, WDHD1, ZNF681, ZNF85
Column: NIHMS1821833-supplement-Supplementary_Material.pdf-13-CTSO
Caption: values < 0.05. Differentially expressed genes in MDA-231 and MCF7 cells are listed in **Supplementary Tables S1**

Genes (37): CCDC9B, CENPO, CGN, CHEK1, CRIM1, DIAPH3, FAT4, FIRRM, GPC6, GPRC5A, HAUS1, HMGN5, ICMT, JPH2, KIF20B, KIF4B, MCM7, MCM8, MSH6, MYRF, NEGR1, NRM, NT5E, OIP5, PHF19, POLD3, PSIP1, RCCD1, RFC5, RNF43, RPA1, SKA3, SLC25A1, SPOCD1, SYTL2, TPX2, TRAIP
Column: NIHMS1821833-supplement-Supplementary_Material.pdf-14-SEMA7A
Caption: values < 0.05. Differentially expressed genes in MDA-231 and MCF7 cells are listed in **Supplementary Tables S1**

Genes (40): ARMH4, B4GALNT4, BIRC5, C1orf21, C5orf34, CCDC34, CD74, CDCA7L, CDH24, CDKN3, CENPW, CFAP119, CHRDL1, CTNNBIP1, DEF6, EFNB2, EGLN3, ERMP1, GALNT2, GCNT1, GPER1, H3C10, HMGB1, IFFO2, KIF4A, MYLK, NASP, NUP85, PARP1, PECR, PITPNM3, QTGAL, RBMS2, SEMA6B, SKA2, SNRPA, SPAG5, SREBF1, TGFB2, TUBB
Column: NIHMS1821833-supplement-Supplementary_Material.pdf-15-ZNF703
Caption: values < 0.05. Differentially expressed genes in MDA-231 and MCF7 cells are listed in **Supplementary Tables S1**

Genes (40): ADRB2, ALDOC, AOX1, C18orf54, CD14, CDC6, CENPQ, CEP78, CKAP2L, CNN3, COL1A1, CSPG5, DHRS11, DNAJC9, DPF1, EZH2, GGH, IDH2, KCNN4, KRT80, LMF2, MTBP, NAPEPLD, PDLIM3, PLK1, POLH, PSRC1, PTPRF, PYCARD, RAD18, RANBP1, RBM14, SCARF2, SDK1, STIL, TCEA3, TMEM200B, TRIM14, UCP2, ZNF530
Column: NIHMS1821833-supplement-Supplementary_Material.pdf-16-KRT8
Caption: values < 0.05. Differentially expressed genes in MDA-231 and MCF7 cells are listed in **Supplementary Tables S1**

Genes (39): ACTN4, ANG, APAF1, ATF3, ATOSB, C16orf46, CA5B, CCDC85C, CHTF18, CPEB3, CYLD, DEK, DPF3, F2R, GRAMD1C, GTPBP2, H2AZ2, HDAC5, HS6ST1, ITGB2, KCTD12, KRT18, LONRF3, MAP3K10, MRPL16, NEU1, POU2F2, RUSC2, S100A10, SASS6, SEMA4D, SLC6A6, SMIM14, SNAI1, SYNPO, TIPARP, TOPBP1, VPS8, ZNF697
Column: NIHMS1821833-supplement-Supplementary_Material.pdf-17-DNMT1
Caption: values < 0.05. Differentially expressed genes in MDA-231 and MCF7 cells are listed in **Supplementary Tables S1**

Genes (36): ANKRD10, ASNS, BLVRB, CACFD1, CDC26, CDK2AP2, CHN2, CNST, CYP1A1, FHIT, FLCN, FMNL2, FOXO4, GSTO1, HBP1, HSPA1A, HSPBAP1, LPAR5, LRRC23, MINAR1, MOSPD1, MTSS1, MYL5, NATD1, NMRK1, PIERCE1, PSAP, PXDC1, RGS17, SARM1, SLC31A2, SLC37A2, SMCR8, TANGO2, TBKBP1, ULK1
Column: NIHMS1821833-supplement-Supplementary_Material.pdf-18-GCOM1
Caption: values < 0.05. Differentially expressed genes in MDA-231 and MCF7 cells are listed in **Supplementary Tables S1**

Genes (34): ABTB2, ARMC9, ASAH1, C17orf100, CASP4, CLHC1, CNNM2, CTSS, ERO1B, FNIP2, GPCPD1, HSPB8, LZTFL1, MCOLN3, METTL27, MOCOS, NAV2, PAFAH2, PRSS16, PRSS3, PWWP2B, RB1CC1, RBCK1, RRAGD, SAMD5, SRXN1, STEAP1, STX3, SYVN1, TMEM45A, TPRG1L, WDSUB1, ZBTB43, ZSCAN20
Column: NIHMS1821833-supplement-Supplementary_Material.pdf-19-NFKB2
Caption: values < 0.05. Differentially expressed genes in MDA-231 and MCF7 cells are listed in **Supplementary Tables S1**

Genes (37): ARVCF, ATP6V0A4, BACH1, BATF, BBS12, BRI3, BTBD19, C1RL, CLCN7, CPLANE2, DLL4, DYRK1B, DYSF, ENTPD7, G0S2, GADD45A, GPR108, HSPA1B, NEURL2, NFIL3, P2RX4, PIK3IP1, RHOQ, RND3, SKIL, SLC2A3, SPHK1, SPRY2, SSTR2, SWT1, TMEM171, TRPM4, VAT1, WARS1, WDR45, ZC3H12C, ZNF391
Column: NIHMS1821833-supplement-Supplementary_Material.pdf-20-RWDD2A
Caption: values < 0.05. Differentially expressed genes in MDA-231 and MCF7 cells are listed in **Supplementary Tables S1**

Genes (30): ANK2, CERT1, CLDN15, DNAJB2, FICD, GAB2, GDPD1, HS1BP3, INPP4B, JMY, KCNK1, LACC1, MID2, MKX, MXD1, MXI1, PDE4DIP, PELI2, RASEF, RIPK2, SERPINE1, SLAMF7, SLC38A1, SLC6A9, SLC9A8, SNX29, SRC, ST3GAL6, THEMIS2, TMEM268
Column: NIHMS1821833-supplement-Supplementary_Material.pdf-21-RABAC1
Caption: values < 0.05. Differentially expressed genes in MDA-231 and MCF7 cells are listed in **Supplementary Tables S1**

Genes (33): AP5Z1, CACNB1, CHMP4C, CPEB2, CSGALNACT2, CTNS, CYSTM1, DUSP8, FAM167A, GABARAPL1, GNPDA1, GSDMB, GUCA1B, GYPC, IQCK, ITPKC, JUNB, KCNAB2, KLF15, MYC, N4BP2, PSEN2, PSORS1C1, SAMD12, SPIRE1, TAF1D, TMC7, TSSK6, UGDH, WDR81, ZFAND2A, ZNF267, ZNG1F
Column: NIHMS1821833-supplement-Supplementary_Material.pdf-22-HOXD1
Caption: values < 0.05. Differentially expressed genes in MDA-231 and MCF7 cells are listed in **Supplementary Tables S1**

Genes (36): ADGRF4, ANKLE1, ATP2B1, ATP6V0A1, CDK5R2, CLDN1, CXCL16, FERMT3, GEM, GFPT1, GPR35, HIVEP1, HYOU1, KDR, KLF13, KLF4, KLF6, LHFPL2, LOX, MAP1LC3B, NAV3, NFKBIA, PDE5A, RNASEK, RPS27, SEC11C, SELENOM, SIK1, SLC23A3, SMAD7, SMOX, THBS3, TMEM150A, TPRA1, VAMP5, ZFP36L1
Column: NIHMS1821833-supplement-Supplementary_Material.pdf-23-SLC33A1
Caption: values < 0.05. Differentially expressed genes in MDA-231 and MCF7 cells are listed in **Supplementary Tables S1**

Genes (39): BATF2, BHLHA15, BHLHE40, BTG1, C9orf72, CBARP, CBLB, CYP1B1, DNAAF11, DNER, DYRK3, HERPUD1, HSPA5, IER3, IRF5, KLF7, MAP1LC3B2, MRAS, NIBAN1, NPL, NPY1R, PLEKHM1, PSG9, RRAD, RRAGC, SDR16C5, SH3PXD2B, SIRT4, SLC26A11, SLC38A6, SLC38A7, SP140, TGIF1, TLR2, TOM1, TRIM16, TXNRD1, TYMP, WIPI1
Column: NIHMS1821833-supplement-Supplementary_Material.pdf-24-UCA1
Caption: values < 0.05. Differentially expressed genes in MDA-231 and MCF7 cells are listed in **Supplementary Tables S1**

Genes (35): ATP9A, C7orf57, CDKN1A, CEBPB, CHAC1, DNAJB9, EPOR, ERN1, GABRR2, IRAK2, KDM6B, KLHL21, KLHL24, LMF1, LYG1, NR1D1, PKIB, PKIG, PLIN2, PNRC1, RORA, RPS6KA2, SETDB2, SLC16A12, SLC25A45, SLC67A1, SMPDL3B, SPNS2, SPRING1, TTC21A, TTC39A, WNK4, ZNF114, ZNF165, ZSWIM4
Column: NIHMS1821833-supplement-Supplementary_Material.pdf-25-C17orf28
Caption: values < 0.05. Differentially expressed genes in MDA-231 and MCF7 cells are listed in **Supplementary Tables S1**

Genes (33): ADM2, AK5, ANKRD30B, BBC3, BEST3, BIRC3, CEACAM19, CFB, CST7, CTH, CXCL8, ELMOD1, ENTREP1, FTL, FZD8, GLRX, INHBE, METRNL, MT1X, PARM1, PLEKHF1, PTPRR, QPCT, RAB3IL1, RASGRP3, RGS16, SESN2, SLC16A13, SLC22A15, TMEM178A, TPP1, TRIB1, YPEL2
Column: NIHMS1821833-supplement-Supplementary_Material.pdf-26-C7orf53
Caption: values < 0.05. Differentially expressed genes in MDA-231 and MCF7 cells are listed in **Supplementary Tables S1**

Genes (38): AHNAK2, AOC2, ASIC3, BMF, CREBRF, DDIT3, DOCK9, EID3, H2BC15, HDAC9, HMOX1, HS6ST3, ICAM1, IFITM10, IGDCC4, IL6R, KDM7A, LAMC2, LRRC49, LY96, NAMPT, NAPSA, NR3C2, OSGIN1, PAX8, PPARGC1A, PPP1R15A, PTPRH, RELB, RND1, SEL1L3, SLC22A31, SLC3A2, TMEM144, TNFAIP3, TNXB, TRIB3, TRIM63
Column: NIHMS1821833-supplement-Supplementary_Material.pdf-27-NCRNA00219
Caption: values < 0.05. Differentially expressed genes in MDA-231 and MCF7 cells are listed in **Supplementary Tables S1**

Genes (33): ASS1, BEX1, BEX2, CPNE7, DPP4, DUSP10, EEIG1, FBXO32, FTH1, GCKR, GDF15, GK, GOLGA7B, IL1A, IL2RG, IL32, KYNU, LAMA1, LAMP3, LDAF1, LRRC2, LURAP1L, PATL2, PI3, PSG4, PSPN, S100P, SLC7A11, SLFN5, SOD2, SQSTM1, TCP11L2, TRAF1
Column: NIHMS1821833-supplement-Supplementary_Material.pdf-28-AMPD3
Caption: values < 0.05. Differentially expressed genes in MDA-231 and MCF7 cells are listed in **Supplementary Tables S1**

Genes (31): ADTRP, AKR1C1, ALOXE3, ARC, ATP6V0D2, C1orf54, CELF6, CXCL2, CXCL3, GPNMB, HKDC1, HSPA6, IL23A, IL24, KCP, LCN2, MMP1, MMP10, MMP3, NCF2, NUPR1, PLA2G4C, PTGS2, SCG5, SPINK1, SULT1C2, SUN3, TM4SF19, TNFSF15, TRIM54, UPP1
Column: NIHMS1821833-supplement-Supplementary_Material.pdf-29-SNORD89
Caption: values < 0.05. Differentially expressed genes in MDA-231 and MCF7 cells are listed in **Supplementary Tables S1**

Genes (35): A2ML1, ACOX2, ACSBG1, AOX1, ARL14, ATP8A2, CDSN, CFAP90, CHST8, CORO1A, FCGR2B, FGF18, GABRP, HGFAC, HS3ST3A1, KLHL4, KLK12, KLK8, LMAN1L, LRP2, LY6G6C, MGAT3, MSMB, MUC16, NMU, PLAT, PLXNA4, PTH1R, RASL11A, SV2B, TCF7, THRSP, TMPRSS3, TMSB15A, TRIM29
Column: NIHMS1821833-supplement-Supplementary_Material.pdf-30-Unnamed_0
Caption: values < 0.05. Differentially expressed genes in MDA-231 and MCF7 cells are listed in **Supplementary Tables S1**

Genes (37): ACE2, ACP3, AMIGO3, ANK1, ASCL1, BRINP2, C12orf60, C3orf70, CDH26, CNTNAP1, CRAT, CXCR4, CYP4F22, GJA1, GPER1, H2BC11, H3C4, H3C8, ITGA2B, KRT13, LRG1, MAFB, MGP, MMP16, NTRK2, NXPH3, PCDH9, PLIN4, PLIN5, PODNL1, RAET1E, RET, SHISA2, SUSD2, TEX14, TNNI2, UHRF1
Column: NIHMS1821833-supplement-Supplementary_Material.pdf-31-KRT16
Caption: values < 0.05. Differentially expressed genes in MDA-231 and MCF7 cells are listed in **Supplementary Tables S1**

Genes (37): ADAMTS9, AFAP1L2, AGR2, ASF1B, ATF5, BMP5, BRME1, C2CD4A, CCNE2, CDC6, CDKN1C, CDKN2C, CLIC3, DPF1, E2F2, E2F8, ERCC6L, ESCO2, FAM111B, FAM222A, FGFR4, GINS1, GINS4, H1-2, KIF26A, KLK11, MCM10, PCLAF, PKP1, PPIF, RAB37, RRM2, SLC7A8, SPC25, SYTL5, TH, ZWINT
Column: NIHMS1821833-supplement-Supplementary_Material.pdf-32-FAM5C
Caption: values < 0.05. Differentially expressed genes in MDA-231 and MCF7 cells are listed in **Supplementary Tables S1**

Genes (40): BIRC5, CALCR, CALML5, CCNB2, CDC25A, CDCA5, CLSPN, DOK3, DTL, E2F7, EXO5, FMNL3, GINS2, GJB3, GTSE1, H2AX, HSPA2, KIF20A, KIF4A, KIF4B, MACC1, MAOB, MKI67, MYBL2, NDC80, ORC1, PCNA, PIF1, PKN3, PSMC3IP, RECQL4, SAMD15, SCNN1B, SFXN2, SKA3, SMTNL2, TK1, TP73, VXN, WDR76
Column: NIHMS1821833-supplement-Supplementary_Material.pdf-33-MCM4
Caption: values < 0.05. Differentially expressed genes in MDA-231 and MCF7 cells are listed in **Supplementary Tables S1**

Genes (38): ACBD7, ALDH4A1, AMH, ARHGEF39, ATAD2, BRCA1, CAV1, CDC25C, CDC45, CDCA8, CENPI, CFAP119, CGAS, ELOVL2, EXO1, FANCA, HNRNPM, HR, HSD17B11, KIF11, KIF2C, KLK6, KNL1, LIG1, LMNB1, MCM5, NCAPH, NES, PCDH7, SFPQ, SGMS2, SHCBP1, SHH, SPAG5, SPC24, TACC3, TCHH, TYMS
Column: NIHMS1821833-supplement-Supplementary_Material.pdf-34-SGK1
Caption: values < 0.05. Differentially expressed genes in MDA-231 and MCF7 cells are listed in **Supplementary Tables S1**

Genes (37): ADI1, ASPM, BARX2, BUB1, CA2, CDCA2, CENPW, CHAF1A, CIP2A, DLGAP5, FBXO5, FEN1, GINS3, KIFC1, KRT18, MCM2, MCM7, NAT1, NCAPG, NCAPG2, NUSAP1, PBK, PLK1, PTTG2, RAD51, RAD51AP1, RAD54B, RRM1, S100A13, SACK1D, SEMA6C, SGO1, SPIN4, TEDC2, TNFSF10, TUBA1B, TUBB4B
Column: NIHMS1821833-supplement-Supplementary_Material.pdf-35-POLQ
Caption: values < 0.05. Differentially expressed genes in MDA-231 and MCF7 cells are listed in **Supplementary Tables S1**

Genes (40): ANLN, ARHGAP11A, BARD1, CBX5, CCNF, CDC20, CDCA3, CDK2, CHAF1B, CRABP1, DEPDC1B, DHFR, FANCI, FKBP4, GLA, H2AJ, HJURP, HMGB3, IRX5, KALRN, KIF22, MAD2L1, MCM6, MUC5B, OIP5, PKMYT1, PODXL, POLA2, PRC1, PTTG1, RIMS3, SMC2, SNRNP25, TCF19, TENT5B, TESC, TMEM64, TONSL, UBE2C, ZNF367
Column: NIHMS1821833-supplement-Supplementary_Material.pdf-36-CCNA2
Caption: values < 0.05. Differentially expressed genes in MDA-231 and MCF7 cells are listed in **Supplementary Tables S1**

Genes (40): ALYREF, APOBEC3B, AURKB, BRIP1, C5, CCNB1, CDK1, CENPE, CENPK, CENPN, DDIAS, DNA2, DNAJA1, DOK4, ESPL1, FGFR3, FOXM1, GMNN, HMGB2, KIF14, KIF18B, KNSTRN, MELK, NECTIN1, NPY1R, NRGN, NUF2, PARPBP, POLE, PPP1R10, RNASEH2A, SGO2, SUV39H1, TICRR, TLE4, TMPO, TOE1, TPX2, TTK, ZNF100
Column: NIHMS1821833-supplement-Supplementary_Material.pdf-37-XRCC2
Caption: values < 0.05. Differentially expressed genes in MDA-231 and MCF7 cells are listed in **Supplementary Tables S1**

Genes (39): ABLIM3, ATRIP, BLM, BUB1B, C21orf58, CDC7, CENPU, DBF4B, DNMT3B, DSCC1, FANCG, FIGNL1, FUT4, HELLS, HMGB1, HMMR, LCMT2, MCM3, MIS18A, NCOA5, NEK2, NEURL1B, OLFM1, ORC6, PCDH10, PIMREG, PLK4, POLR2L, RACGAP1, RAD54L, RBL1, SPTSSA, TEDC1, TFF3, THSD4, TMEM14A, TMT1A, TOP2A, WRAP53
Column: NIHMS1821833-supplement-Supplementary_Material.pdf-38-GEN1
Caption: values < 0.05. Differentially expressed genes in MDA-231 and MCF7 cells are listed in **Supplementary Tables S1**

Genes (40): ABHD17B, ANO6, APBB2, BAHCC1, BRD8, CCDC137, CENPL, CIT, E2F1, ECT2, EML2, EPPK1, GOLGA2, HSP90AA1, INCENP, ISOC1, KIF20B, KPNA2, LRR1, MASTL, MBNL2, MMS22L, PABPC3, PHF19, PTPRJ, RPL14, SFN, SH3BGRL2, SLC4A7, SMAD3, SMC4, SRSF2, ST3GAL4, TIMP1, TMED3, UNG, XRCC3, YIPF5, ZNF75A, ZWILCH
Column: NIHMS1821833-supplement-Supplementary_Material.pdf-39-PRPF3
Caption: values < 0.05. Differentially expressed genes in MDA-231 and MCF7 cells are listed in **Supplementary Tables S1**

Genes (40): ABCA3, AKR1A1, ANKRD27, ARL8A, ASAP3, BCAM, BNIP3L, CCNG2, COG3, EIF4A2, ENTPD6, FRAS1, GLB1, HEXB, HINT3, HLA-C, HMGXB3, HSPA13, IDUA, LAMP1, LETMD1, LITAF, MUC1, PLBD2, PRNP, RAB9A, RPL12, RPL23, RPS28, SIRT2, SKIC3, SLC35F6, SNAPC3, SSR4, THBS3, TIMP2, USP31, ZNF292, ZNF467, ZSWIM8
Column: NIHMS1821833-supplement-Supplementary_Material.pdf-40-GOLGA3
Caption: values < 0.05. Differentially expressed genes in MDA-231 and MCF7 cells are listed in **Supplementary Tables S1**

Genes (39): ADRA2C, ATP2C2, BOD1, CAPN5, CLCN6, CPEB4, CRTAP, CTC1, DCLK1, DENND11, EIF2D, FNDC3B, GAA, IRF2BP2, MDK, MFGE8, MNT, OPTN, PBXIP1, PDE4DIP, PFKFB3, PIK3C2A, PRKCD, PRKCH, RABGGTB, SLC44A1, SND1, SPAG9, SPNS1, SYTL1, TMEM123, TMEM263, TMEM39A, TP53INP1, TRAK1, TTC17, TTC3, USP36, ZKSCAN1
Column: NIHMS1821833-supplement-Supplementary_Material.pdf-41-RELL2
Caption: values < 0.05. Differentially expressed genes in MDA-231 and MCF7 cells are listed in **Supplementary Tables S1**

Genes (37): ARFGEF3, BTG1, CBLB, CEBPB, DNAJC4, ERO1A, GALNT7, GLMP, HLA-B, INPP4B, LTBR, LXN, MAFG, MEF2D, MKNK2, MPP7, MSMO1, NBPF1, NFKBIL1, NPNT, ORAI2, PLOD3, QSOX1, RNF41, RPS12, RRAS, SEC24D, SERINC5, SLC16A7, SLC7A1, SPART, SPIRE1, ST3GAL5, TACC2, TRIM14, VPS13C, ZNF451
Column: NIHMS1821833-supplement-Supplementary_Material.pdf-42-ERMP1
Caption: values < 0.05. Differentially expressed genes in MDA-231 and MCF7 cells are listed in **Supplementary Tables S1**

Genes (39): ARHGEF10, ARSA, ASPH, BNIP3, CCDC88C, CCNI, CEP290, CERCAM, COG5, COG6, CTIF, DMKN, DUS4L, EIF2AK3, ERGIC1, FAM174B, FNIP1, IGF2R, KDM6B, KLF6, LIMA1, MYO18A, MYO1B, NADK2, NBEA, NFE2L1, OAS1, RBCK1, RPL28, SC5D, SLC37A3, STX3, TARBP1, TC2N, ZBTB21, ZDHHC7, ZMAT3, ZNF277, ZNF358
Column: NIHMS1821833-supplement-Supplementary_Material.pdf-43-C6orf48
Caption: values < 0.05. Differentially expressed genes in MDA-231 and MCF7 cells are listed in **Supplementary Tables S1**

Genes (39): AMDHD2, ATP6V0E2, BAMBI, CARS1, CLCN5, CLSTN3, CNPY2, CUTA, DPP7, ERP29, FAM162A, FAM171B, FNIP2, GALNT3, GM2A, GNS, GRB10, IRF9, JMY, JUN, KDELR3, KLF11, KLHL13, LONP1, MANBA, OSBPL1A, PAM, RAB29, RNF43, RPLP1, SCIN, SCRN2, SHMT2, SLC16A1, SLC25A36, TIMM9, TSC22D3, WIPI1, ZFP36L1
Column: NIHMS1821833-supplement-Supplementary_Material.pdf-44-AGTPBP1
Caption: values < 0.05. Differentially expressed genes in MDA-231 and MCF7 cells are listed in **Supplementary Tables S1**

Genes (39): BCAS3, CALU, CCNB1IP1, CDK18, CDK20, CDK6, CERS4, CRACD, CYFIP2, CYSTM1, DNAJB9, ENPP1, FAM20C, FLCN, FMNL2, GFPT1, GNPDA1, GRN, KCNK15, KLHL5, LAMA3, LGALS3BP, MAP3K12, MCOLN3, MYO15B, PCSK1N, PHF21A, PIM3, PLD3, PLEKHH2, PPT1, RPL22L1, RRAGC, S100A14, SESN2, SFXN3, TMEM150A, TNFRSF21, TRIM2
Column: NIHMS1821833-supplement-Supplementary_Material.pdf-45-ATF4
Caption: values < 0.05. Differentially expressed genes in MDA-231 and MCF7 cells are listed in **Supplementary Tables S1**

Genes (39): ABLIM1, AGA, ASAH1, CDYL2, CHCHD10, CNNM1, COL9A2, CTSH, CTSL, CYP1B1, EIF1, GOLGA5, GPCPD1, HS1BP3, IFI6, KCTD7, MAP1LC3B, MIA2, MID1IP1, MTHFD2, MYC, NUAK2, PCK2, PER3, RASEF, RCBTB1, RIN2, RLN2, SAMD12, SCPEP1, SHFL, SLC29A2, TMC4, WDR17, YIPF2, ZFAND1, ZNF449, ZNF581, ZSCAN21
Column: NIHMS1821833-supplement-Supplementary_Material.pdf-46-CD55
Caption: values < 0.05. Differentially expressed genes in MDA-231 and MCF7 cells are listed in **Supplementary Tables S1**

Genes (38): ADGRG1, ARF4, ASS1, B2M, BMF, CAMK2D, E2F5, ECE2, EIF4EBP1, EXT1, GABBR1, IGDCC3, IL6R, LARP6, LRP1, MXI1, NAMPT, PARP10, PARP8, PDK1, PIGL, PLD6, PLIN2, PNPLA7, POLR3D, PRPF40B, PRSS8, RAB32, RCN1, SAT1, SEL1L3, SLC39A13, SLC6A9, SQSTM1, TAF1D, TNS3, TRIB3, ZNF25
Column: NIHMS1821833-supplement-Supplementary_Material.pdf-47-SLC2A11
Caption: values < 0.05. Differentially expressed genes in MDA-231 and MCF7 cells are listed in **Supplementary Tables S1**

Genes (36): ACSL1, ACSS1, APOD, BBC3, CBS, CEBPG, CREBRF, CTSA, DLL1, DOP1B, ENPP5, FGF13, FTH1, GADD45G, GTPBP2, HEXA, HK2, IRF1, KIAA0513, LDHD, LHFPL2, MBOAT1, P3H1, PFKFB4, PKN1, PLD1, PPARGC1B, PPM1E, SLC22A5, SLC38A6, SMIM29, STC2, TMOD2, UGGT2, VWDE, YARS1
Column: NIHMS1821833-supplement-Supplementary_Material.pdf-48-SIK1
Caption: values < 0.05. Differentially expressed genes in MDA-231 and MCF7 cells are listed in **Supplementary Tables S1**

Genes (37): AARS1, ADA, BMERB1, CA11, CIART, CLCN7, CLIP2, CLIP3, FOXN3, GADD45A, GPR37L1, GPT2, GPX8, IFRD1, KCNK2, KLHL24, KLRG2, MAP2, NUCB2, OLFM2, P4HA1, P4HA2, PABPC1L, PER1, PPP1R3E, PSAP, QPRT, RIMKLA, RNF157, SORL1, THAP8, TSPAN1, UBE2L6, UST, VAT1, YIF1A, YPEL2
Column: NIHMS1821833-supplement-Supplementary_Material.pdf-49-TPP1
Caption: values < 0.05. Differentially expressed genes in MDA-231 and MCF7 cells are listed in **Supplementary Tables S1**

Genes (39): ALCAM, ATF3, BEX4, BRI3, CCN5, COL3A1, DBP, DENND3, DNAJC10, ELF3, ENO2, FKBP10, GABARAPL1, IARS1, ICAM1, KIF1A, L1CAM, MAGEH1, MMEL1, NEU1, NPC2, PGM1, PLA2G4C, PYCR1, RAB3A, REG4, RIPK4, SAMD4A, SGPP1, SHC2, SLC38A7, SLC3A2, TMPRSS2, TTC39B, TUBE1, UAP1L1, VEGFB, WLS, XKR9
Column: NIHMS1821833-supplement-Supplementary_Material.pdf-50-TFPI
Caption: values < 0.05. Differentially expressed genes in MDA-231 and MCF7 cells are listed in **Supplementary Tables S1**

Genes (40): ADCY5, ADPRM, AKR1C1, APOE, ARTN, BCL6, CLEC3A, COL5A2, ELF5, FGFR2, FTL, GOLM1, GULP1, HILPDA, IFI30, IFIT1, KIT, LCN2, NRP1, P2RX2, PFKFB2, PGM2L1, PHGDH, PIP5K1B, RAI14, RAP1GAP, RHOQ, RORA, RPS6KA2, SAT2, SCNN1A, SELL, SLC17A5, SLC2A12, ST3GAL1, TSKU, UPP1, WARS1, WSB1, XPOT
Column: NIHMS1821833-supplement-Supplementary_Material.pdf-51-VLDLR
Caption: values < 0.05. Differentially expressed genes in MDA-231 and MCF7 cells are listed in **Supplementary Tables S1**

Genes (36): ALDH1A3, ALDOC, ANGPTL4, ATP8B2, BHLHE40, BTG2, BTN3A1, C14orf132, CAPN12, CARMIL3, CCDC154, CELF5, CGREF1, CORO2A, CPNE7, CSF1, DMRTA1, EPAS1, FYN, GDNF, HERPUD1, HOXB9, IFIT2, IGFBP6, JDP2, MAFF, NDRG1, PLEKHS1, PPFIA4, RABAC1, RND3, RORC, RUNX2, SLITRK6, SOX9, THBD
Column: NIHMS1821833-supplement-Supplementary_Material.pdf-52-NEDD9
Caption: values < 0.05. Differentially expressed genes in MDA-231 and MCF7 cells are listed in **Supplementary Tables S1**

Paper: PMC10313451 (part 1 of 2)
